Gene lists read by software from the paper's tables and supplementary files (Rummagene). Names were converted to human gene symbols, whatever the organism studied; row order is not kept.

Genes (48): COL9A2, SHCBP1L, PYGB, C10orf105, NPAS1, ARPP21, TCF3, ZBTB6, TCF12, SECISBP2L, MAP4K4, SDF2, WBP1L, CCDC148, MTERF1, RHOA, UBXN11, DNAH9, MAPK6, ZNF574, CKAP4, SEMA4B, KDM8, IKZF3, NF1, RP1L1, EFNB1, STIL, DUSP16, MKI67, DNM1L, TFAP4, OPTN, PRKCG, EPPK1, RGS19, GSDMA, TULP4, MUC4, RERE, UBE3C, MARCHF10, TAOK1, RTEL1, PASD1, TAF2, NUAK2, SNX5
Column: jciinsight-10-176985-s042.pdf-1-Gene

Genes (28): TRPV2, ACACA, GDF2, CCL13, KDM5B, RHOU, JPH3, TAF6L, SLC6A13, MTOR, TANC2, C16orf96, VCX3B, OBP2A, SEPTIN9, KMT2D, MAN2A2, SKI, SLC35B2, TGFBR1, FGFR2, DNHD1, ZNF844, ADCY3, CLEC19A, ZBTB25, SMG8, PRUNE1
Column: jciinsight-10-176985-s042.pdf-2-XKR5

Genes (14): COL3A1, TWIST1, TCF12, ALPL, RERE, KMT2C, CUX1, COL9A2, SMAD6, MED12L, NF1, ERF, TAOK1, FGFR3
Column: jciinsight-10-176985-s042.pdf-3-Gene

Genes (16): PACS1, DSPP, FOXP2, FBN1, TCF12, DNM1L, MTOR, KMT2D, RTEL1, SETD1B, ERF, TWIST1, OPHN1, EFNB1, TGFBR1, JAG1
Column: jciinsight-10-176985-s042.pdf-4-Unnamed_2

Genes (7): SKI, IL11RA, KMT2D, FGFR2, ZMYM2, TANC2, OCRL
Column: jciinsight-10-176985-s042.pdf-5-TCF12

Genes (5): TCF12, KMT2D, RERE, ERF, FGFR2
Column: jciinsight-10-176985-s042.pdf-6-P_LP_variants_in

Genes (5): SMG6, NUP188, TRPS1, MAP3K4, IL6ST
Column: jciinsight-10-176985-s042.pdf-7-Unnamed_0

Genes (5): SMG6, HMGXB3, TRPS1, IL6ST, NUP188
Column: jciinsight-10-176985-s042.pdf-7-Unnamed_1

Genes (61): SHCBP1L, OBP2A, ZBTB6, PRUNE1, JPH3, TCF3, IKZF3, PASD1, TAF2, XKR5, SLC6A13, ACACA, STIL, OPTN, MKI67, RP1L1, SDF2, NUAK2, RGS19, RHOU, SNX5, EPPK1, COL9A2, TGFBR1, FGFR2, GSDMA, TCF12, SECISBP2L, MAPK6, SLC35B2, MUC4, RTEL1, VCX3B, DNAH9, MAP4K4, CCDC148, DNHD1, TRPV2, SKI, RERE, MAN2A2, DNM1L, RHOA, CLEC19A, TAOK1, TANC2, DUSP16, WBP1L, MTOR, SMG8, CCL13, C10orf105, MTERF1, EFNB1, ZNF574, PRKCG, KMT2D, NF1, KDM5B, KDM8, PYGB
Column: jciinsight-10-176985-s044.xlsx-Fig_1_D-Fig_1_D_61_genes_with_de_novo_Mis_LGD_variants

Paper: PMC11949007
